Paper: PMC12896252
Source: Rummagene, which extracts columns of genes from supplementary tables. Genes are given as human symbols even where the study used another organism, and not in the table's order.

Column: 40001_2026_3838_MOESM1_ESM.xlsx-Table_S1-SYMBOL; 40001_2026_3838_MOESM1_ESM.xlsx-Table_S1-Gene; 40001_2026_3838_MOESM1_ESM.xlsx-Table_S1-SpliceAI_pred_SYMBOL; 40001_2026_3838_MOESM1_ESM.xlsx-Table_S1-HGMD_gene
Genes (23): ABCA12 BBS2 BCHE BEST1 BMP4 BRIP1 CFTR CLCN1 CTNND2 DHCR7 DUOX2 FLG FZD4 GDF6 MRE11 PEX1 PROC PTCH2 RB1 SRD5A2 TGM6 TSC2 UPB1

Column: 40001_2026_3838_MOESM1_ESM.xlsx-Table_S2-Gene
Genes (14): CARD9 CCR7 DOK2 HGFAC IL10RA IL23R NOD2 PDLIM5 PTAFR RELA SDF2L1 SLC39A8 TAGAP TYK2
